Paper: PMC8826559
Source: Rummagene, which extracts columns of genes from supplementary tables. Genes are given as human symbols even where the study used another organism, and not in the table's order.

Column: fbioe-10-780751.nxml--Gene_markers
Caption: markers significantly correlated with CTSL expression in normal tissues, which was similar to CTSB (**Table 2**)  The correlations between CTSL and gene markers of immune cells in normal tissues by GEPIA2CD19CD79ACD8ACD8BCD3DCD3ECD2CD68CD11bNOS2ROSCOX2ARG1MRC1CD163CD14CD16ACD16BCD115CD15CD66bHLA-DPB1HLA-DQB1HLA-DRAHLA-DPA1CD1cCD141
Genes (23): CD2 CD19 CD163 HLA-DPB1 CD3E CD79A NOS2 CD8A CEACAM8 CSF1R HLA-DQB1 MRC1 CD8B CD14 MT-CO2 HLA-DRA CD3D THBD CD68 ROS1 ARG1 HLA-DPA1 FUT4
